Paper: PMC5069600
Gene lists read by software from the paper's tables and supplementary files (Rummagene). Names were converted to human gene symbols, whatever the organism studied; row order is not kept.

Column: ANA-79-659-s001.docx-0-Target_resequencing_using_Ion_Proton_72genes
Caption: Supporting Information  Click here for additional data file
Genes (13): MATR3, GJC2, AP4M1, ZFYVE27, CTDP1, UBA1, DES, NIPA1, SIL1, RETREG1, SPART, POLG, ELP1

Column: ANA-79-659-s001.docx-0-Microarray_resequencing_28_genes
Caption: Supporting Information  Click here for additional data file
Genes (21): SPG7, SLC16A2, FBLN5, C9orf72, AP4S1, DNAJB2, NTRK1, GNB4, SOX10, INF2, SBF1, ABCD1, PLEKHG5, CYP27A1, RNF170, MME, WASHC5, FHL1, GNE, ARHGEF10, UBQLN2

Column: ANA-79-659-s001.docx-0-AARS
Caption: Supporting Information  Click here for additional data file
Genes (25): HSPB8, GAN, HARS1, CCDC78, FBXO38, AP5Z1, RPIA, KIF1A, MYH14, DNMT1, SPTLC1, KIF1B, HINT1, BSCL2, VAPB, MPZ, ALS2, SURF1, PRPS1, SLC12A6, FLNC, PRX, OPTN, SLC33A1, CYP2U1

Column: ANA-79-659-s001.docx-0-APTX
Caption: Supporting Information  Click here for additional data file
Genes (24): FGD4, TDP1, LRSAM1, SPTLC2, HNRNPA2B1, ANG, VCP, KARS1, DST, FLVCR1, ASAH1, RAB7A, HK1, MTMR2, REEP1, CYP7B1, PFN1, SMN1, KIF5A, DCAF8, TFG, MYOT, RTN2, CCT5

Column: ANA-79-659-s001.docx-0-DHH
Caption: Supporting Information  Click here for additional data file
Genes (23): CHMP2B, ANO5, DYSF, FUS, DAO, ATL1, NAIP, SOD1, PLA2G6, HSPD1, KLHL9, NDRG1, DCTN1, FIG4, SACS, SBF2, SCN9A, HOXD10, TRIM2, GDAP1, TARDBP, LITAF, VPS37A

Column: ANA-79-659-s001.docx-0-DNM2
Caption: Supporting Information  Click here for additional data file
Genes (21): ERLIN2, SEPTIN9, L1CAM, LMNA, SPAST, HSPD1, NEB, HSPB3, WNK1, SETX, PLP1, GJB1, SBF1, GALC, NEFL, DDHD1, TIA1, COX6A1, GBA2, AP4B1, DHTKD1

Column: ANA-79-659-s001.docx-0-EGR2
Caption: Supporting Information  Click here for additional data file
Genes (23): PDK3, CRYAB, LDB3, AP4E1, TTR, ATP7A, SH3TC2, DDHD2, GJB3, MFN2, HSPB1, FA2H, NGF, PNPLA6, IFRD1, GJA1, PMP22, ZFYVE26, SIGMAR1, SLC5A7, IGHMBP2, DYNC1H1, SPG11
